Gene lists read by software from the paper's tables and supplementary files (Rummagene). Names were converted to human gene symbols, whatever the organism studied; row order is not kept.

Genes (27): APOBEC3C, ARHGAP10, ATOH8, BIN3, CATSPERE, CAV3, CCDC17, COL15A1, CUX1, CXADR, DNAI2, EEPD1, EML2, LARGE1, MAST2, NAA25, NPC1, OTUD7A, PIEZO2, PLEC, RAB27A, RNF39, SPEN, STC2, TBC1D14, THADA, TNFAIP8
Column: 13148_2024_1790_MOESM2_ESM.xlsx-Table_S3-Unnamed_7

Genes (32): ABCF1, ADAM10, AZIN1, BCL2, CATSPERE, CRPPA, DOCK10, DOCK4, FHIT, FHL2, FILIP1, FOXP1, GRIP1, HRH1, LEF1, MESD, MPPE1, MTHFD1, NR5A2, PLXDC2, PSEN1, RBM24, RCC1, RNF39, SCT, SHTN1, SKAP2, SPEN, TG, TRERF1, VOPP1, WRAP73
Column: 13148_2024_1790_MOESM2_ESM.xlsx-Table_S4-Unnamed_7

Genes (5): IFT43, RBM24, RNF39, SCT, SPATA4
Column: 13148_2024_1790_MOESM2_ESM.xlsx-Table_S6-Unnamed_7

Paper: PMC11616176
